Gene lists read by software from the paper's tables and supplementary files (Rummagene). Names were converted to human gene symbols, whatever the organism studied; row order is not kept.

Genes (5): CX3CR1 TRAT1 CD40LG TNFSF10 IFI44L
Column: pone.0050221.s008.docx-0-Patients_pre_vs_healthy_control
Caption: GAPDH was used as house-keeping gene. PCR analysis confirmed the gene chip expression data (**Table S2**)  Validation of index genes with RT-PCR. Differences in gene expression for patients vs. healthy controls as well as PRE vs. POST seen in microarray analysis could be confirmed with RT-PCR. Negative fold changes in microarray analysis as seen on the right side for PRE vs. POST correlate to corresponding RT-PCR fold changes. Two methods of fold change calculation (difference vs. ratio) had to be taken into account. Same RNA specimens were used for microarray analysis and RT-PCR. A clear correlation between relative expression values in RT-PCR with microarray analysis could be shown for all tested genes.(DOCX)  Click here for additional data file

Paper: PMC3513309
